Paper: PMC12687333
Source: Rummagene, which extracts columns of genes from supplementary tables. Genes are given as human symbols even where the study used another organism, and not in the table's order.

Column: develop-152-204986-s1.pdf-0-Antibody
Genes (5): ONECUT2, RAX, SOX2, TUBB3, VSX2
